Paper: PMC3475874
Gene lists read by software from the paper's tables and supplementary files (Rummagene). Names were converted to human gene symbols, whatever the organism studied; row order is not kept.

Column: fgene-03-00180.nxml--Predicted_target_gene
Caption: including CRC, with a role as tumor suppressor genes or oncogenes (presented in Tables **1**)  Tumor suppressor miRNAs differentially expressed in colorectal cancer compared to normal mucosa and their predicted targetsKRASC-MYC, E2F2, CDK6CDC42KRAS, DNMT3A, ERK5IRS-1, c-myc, SOX52TGIF2ZEB1, ZEB2DNMT1ADAM15
Genes (5): ADAM15, CDC42, DNMT1, KRAS, TGIF2
